Paper: PMC8329665
Gene lists read by software from the paper's tables and supplementary files (Rummagene). Names were converted to human gene symbols, whatever the organism studied; row order is not kept.

Column: fcell-09-713605.nxml--Gene_name
Caption: and human skin as comprehensively as possible, which can be seen in detail in **Table 1**  Surface markers of dermal fibroblasts from both mouse and humanVIMDESPDGFRACD26/DPP4CD34CD36CD90/THY1Blimp1FAPLRIGSca1Dlk1EN1ACANCol XI α1KLF9PDPNNTN1NTN4ACTA2MGPPPARγ
Genes (14): ACAN, ACTA2, CD34, CD36, DES, EN1, FAP, KLF9, MGP, NTN1, NTN4, PDGFRA, PDPN, VIM
